Paper: PMC4157895
Gene lists read by software from the paper's tables and supplementary files (Rummagene). Names were converted to human gene symbols, whatever the organism studied; row order is not kept.

Column: v1.xml-Table_2-Gene_1
Genes (5): CHRNB4, CHRNA5, CHRNB2, CHRNA6, CHRNB3

Column: v1.xml-Table_3-Gene
Genes (7): CHRNB4, CHRNB2, CHRNA6, CHRNB3, CHRNA3, CHRNA5, CHRNA4
